Gene lists read by software from the paper's tables and supplementary files (Rummagene). Names were converted to human gene symbols, whatever the organism studied; row order is not kept.

Genes (13): AKT1, CASP3, CTNNB1, DNMT1, EGFR, EZH2, HDAC1, HOXA7, MMP14, MTOR, PIM1, SOX2, SP1
Column: ADVS-11-2305204-s003.xlsx-ykz_lncTARD-Target

Paper: PMC11005692
